Paper: PMC5512873
Source: Rummagene, which extracts columns of genes from supplementary tables. Genes are given as human symbols even where the study used another organism, and not in the table's order.

Column: v1.xml-Table_1-Gene
Genes (6): TP63, WNT1, OCA2, EGFR, ALDH1A1, MET
